Paper: PMC11118993
Gene lists read by software from the paper's tables and supplementary files (Rummagene). Names were converted to human gene symbols, whatever the organism studied; row order is not kept.

Column: 12885_2024_12392_MOESM1_ESM.xlsx-Upregulated-id
Genes (167): ABHD3 AKAP8L ALS2CL AMH AOC2 AOC3 APOL2 ARHGAP33 ASIC3 ASPHD2 ATF3 BAG3 BSN BTG2 C1orf115 CA14 CACNA2D2 CAMK2B CAMSAP3 CAPN14 CARMIL2 CBFA2T3 CDK14 CDK5R2 CDKL2 CDKN1A CDKN1C CDS1 CFAP184 CGN CHAC1 CHRM4 CISH CTSK CYS1 DAPK2 DDR2 DEDD2 DNAJA1 DNAJA4 DNAJB1 DNAJB4 DSP DYNC1H1 EFNB2 ENTREP1 ENTREP2 FAM161B FAM171A2 FAXC GADD45A GPATCH3 GPR75 GPRASP1 GPRIN1 GRHL1 GSTT2B HELZ2 HMGA2 HMGCS1 HMOX1 HSP90AA1 HSPA1A HSPA1B HSPA8 HSPB8 HSPH1 IDI1 IFIH1 IFITM10 INAFM1 INSIG1 ISYNA1 ITPKC JMJD6 JUN KBTBD8 KCND1 KCNH2 KDM6B KIF1A KLF11 LCA5 LDLR LIMD2 LINGO1 LIPG LMX1B MAPK8IP2 MICB MLXIPL MMP7 MORN3 MPZL3 MSI1 MSMO1 MVK MYORG NFATC1 NKD1 NLGN3 NPTX2 NR4A1 OAZ3 ODAD3 PARP12 PASK PAX3 PCYT2 PGF PLCH1 PLEKHA7 PPM1L PRDM16 PRELID3A PROX1 PRR15 PRRT1 QRICH2 RAB11FIP4 RAP1GAP RHBDL3 RIBC2 RND1 RTN4R SBK1 SCAMP5 SCD SHROOM2 SLC17A7 SLC29A4 SLC30A3 SLC43A2 SOCS2 SPHK1 SPR SYK SYN1 SYT7 TCF7 TCF7L1 TGFA TGM5 TMEM151A TMEM179 TMEM38A TMEM79 TNFRSF8 TP53I11 TP53INP1 TP53INP2 TRIM36 TRPV3 TSC22D3 TSPYL2 UNC13D VASH2 VWA5B2 WAS WNT9A ZBTB40 ZBTB46 ZDHHC11 ZFAND2A ZNF473 ZNF701 ZNF888

Column: 12885_2024_12392_MOESM1_ESM.xlsx-Upregulated-GeneName
Genes (168): ABHD3 AKAP8L ALS2CL AMH AOC2 AOC3 APOL2 ARHGAP33 ASIC3 ASPHD2 ATF3 BAG3 BSN BTG2 C1orf115 CA14 CACNA2D2 CAMK2B CAMSAP3 CAPN14 CARMIL2 CBFA2T3 CDK14 CDK5R2 CDKL2 CDKN1A CDKN1C CDS1 CFAP184 CGN CHAC1 CHRM4 CISH CTSK CYS1 DAPK2 DDR2 DEDD2 DNAJA1 DNAJA4 DNAJB1 DNAJB4 DSP DYNC1H1 EFNB2 ENTREP1 ENTREP2 FAM161B FAM171A2 FAXC GADD45A GPATCH3 GPR75 GPRASP1 GPRIN1 GRHL1 GSTT2B HELZ2 HMGA2 HMGCS1 HMOX1 HSP90AA1 HSPA1A HSPA1B HSPA8 HSPB8 HSPH1 IDI1 IFIH1 IFITM10 INAFM1 INSIG1 ISYNA1 ITPKC JMJD6 JUN KBTBD8 KCND1 KCNH2 KDM6B KIF1A KLF11 LCA5 LDLR LIMD2 LINGO1 LIPG LMX1B MAPK8IP2 MICB MLXIPL MMP7 MORN3 MPZL3 MSI1 MSMO1 MVK MYORG NBL1 NFATC1 NKD1 NLGN3 NPTX2 NR4A1 OAZ3 ODAD3 PARP12 PASK PAX3 PCYT2 PGF PLCH1 PLEKHA7 PPM1L PRDM16 PRELID3A PROX1 PRR15 PRRT1 QRICH2 RAB11FIP4 RAP1GAP RHBDL3 RIBC2 RND1 RTN4R SBK1 SCAMP5 SCD SHROOM2 SLC17A7 SLC29A4 SLC30A3 SLC43A2 SOCS2 SPHK1 SPR SYK SYN1 SYT7 TCF7 TCF7L1 TGFA TGM5 TMEM151A TMEM179 TMEM38A TMEM79 TNFRSF8 TP53I11 TP53INP1 TP53INP2 TRIM36 TRPV3 TSC22D3 TSPYL2 UNC13D VASH2 VWA5B2 WAS WNT9A ZBTB40 ZBTB46 ZDHHC11 ZFAND2A ZNF473 ZNF701 ZNF888

Column: 12885_2024_12392_MOESM1_ESM.xlsx-Downregulated-id
Genes (372): ABAT ABLIM1 ABLIM2 ACP3 ADAM12 ADGRB3 ADGRG1 ADGRG6 AKAP12 ALDH1A1 ALDOC ALOX15 AMN1 ANGPTL4 ANK3 ANO3 ANXA3 APLN AREG ARHGAP24 ARHGAP29 ARL4D ARTN ASB9 ATP8B4 AXL B9D1 BCHE BCKDK BMP5 BMPER BNC2 BRINP2 BTC C11orf71 C1orf53 C2CD4B CA12 CA9 CACNG6 CACNG8 CALCRL CAPS CARD6 CAV1 CAVIN2 CBLN3 CCDC61 CCDC9B CCN2 CCN5 CD14 CD226 CD274 CDA CDH10 CDH15 CDH19 CDHR3 CEBPD CEMIP CFAP251 CGNL1 CHI3L2 CHST6 CHSY3 CIMAP1B CITED4 CLIC2 CMTM3 COL2A1 COXFA4L2 CP CPA4 CPLX2 CPNE1 CPT1C CRB1 CRLF2 CTF1 CTSC CXCL5 CXXC4 CYP1B1 CYP4X1 CYTIP DAW1 DCN DDIT4L DEFB1 DEPTOR DIO2 DISC1 DKK1 DLC1 DNAH5 DOCK11 DPP4 DPYD EBF1 ECE1 EDIL3 EDN1 EDNRB EFEMP1 EFNA1 EFNB3 EHD2 EID2B ELAPOR1 ENPP2 EOMES EPGN EPHA3 EPSTI1 EREG ESM1 ESR1 F13A1 FAM241A FBN1 FGG FGL2 FJX1 FRMD6 FSTL1 FSTL4 FUOM GARIN5A GAS7 GBP2 GEM GJC2 GLI2 GLI3 GLRX GNG11 GPM6B GPR22 GPSM3 HAL HILPDA HOGA1 HOPX HOXC4 HPGD HRCT1 HS3ST1 HS3ST6 HSD17B8 HTR1D HVCN1 ID1 IFT70B IGFBP1 IGFBP3 IGFBP4 IL17RE IL6 INHA INSL4 ISM2 ITGA10 ITGB8 ITGBL1 JPH2 KANK2 KCNG2 KCNJ8 KCNK2 KCNK3 KCNMB4 KIAA0040 KIAA0825 KITLG KLHL4 KRT83 LAMB1 LAT2 LBH LDHD LGI1 LMO7 LOXL2 LOXL3 LPAR6 LSR LUM LURAP1L LXN MACC1 MALL MAML2 MAN2C1 MAP2K6 MATN3 MB21D2 MBLAC1 MELTF MEST METTL27 MIMS2 MROH8 MT3 MTMR11 MUC1 MUC5B MXD3 MXRA8 MYH15 MYPN NAALADL2 NALCN NCALD NCAM2 NCEH1 NCKAP5 NCMAP NDNF NDRG1 NEGR1 NEK10 NET1 NFATC2 NFE2 NHLRC4 NIPAL4 NNMT NOTCH3 NOXA1 NPR3 NRP2 NTM NTN4 NTSR1 NXPH1 OBSCN OLFML2A OPN3 OTOGL P2RX7 P4HA1 P4HA3 PAK3 PALMD PAPPA PBX1 PCDH9 PDCD1LG2 PDK1 PGGHG PKP2 PLAC8 PLAT PLAU PLD1 PLEKHB1 PLPP3 PNMA1 PNMA2 POFUT4 PPL PPP1R3E PPP1R3G PRDM8 PRKAR2B PRSS23 PRTG PTGER4 PTGES PTGS2 PTN PTX3 RAB26 RAPGEF3 RASL11A RBFOX3 RBMS2 RENBP RGCC RHOBTB3 RIN2 RINL RNASEH2C RPGR RPH3A RPL3L RTL10 RTN1 S100A3 S100A4 S100A9 SCN3A SEMA3C SEMA3E SEMA3F SEMA5A SERPINB2 SERPINB9 SERPINE2 SH2D6 SHC3 SHH SLAMF9 SLC11A1 SLC19A3 SLC23A2 SLC33A2 SLC37A4 SLC39A10 SLC8A1 SMARCA1 SNAI2 SNCB SNCG SNED1 SPATA31H1 SPRY3 SPTLC3 SRPX SSBP2 ST8SIA2 ST8SIA4 STC1 STON1 SUCNR1 SULF2 SVEP1 SYNPO2 TAFA5 TAS1R3 TC2N TCIM TCN1 TFPI TGFBR3 TGM1 TGM2 THSD4 TLE6 TMCO6 TMEM158 TMEM216 TMEM233 TMSB15B TMSB4X TMX4 TNFRSF11B TNFRSF12A TNS2 TNS3 TRDMT1 TREM1 TRIM67 TRPC6 TTC32 TUBAL3 UBA7 UPK1A UPK3B VASN VIPR2 VIT VMAC VWA5A WFDC3 ZBED11 ZBED8 ZBTB12 ZBTB26 ZNF385B ZNF467

Column: 12885_2024_12392_MOESM1_ESM.xlsx-Downregulated-GeneName
Genes (372): ABAT ABLIM1 ABLIM2 ACP3 ADAM12 ADGRB3 ADGRG1 ADGRG6 AKAP12 ALDH1A1 ALDOC ALOX15 AMN1 ANGPTL4 ANK3 ANO3 ANXA3 APLN AREG ARHGAP24 ARHGAP29 ARL4D ARTN ASB9 ATP8B4 AXL B9D1 BCHE BCKDK BMP5 BMPER BNC2 BRINP2 BTC C11orf71 C1orf53 C2CD4B CA12 CA9 CACNG6 CACNG8 CALCRL CAPS CARD6 CAV1 CAVIN2 CBLN3 CCDC61 CCDC9B CCN2 CCN5 CD14 CD226 CD274 CDA CDH10 CDH15 CDH19 CDHR3 CEBPD CEMIP CFAP251 CGNL1 CHI3L2 CHST6 CHSY3 CIMAP1B CITED4 CLIC2 CMTM3 COL2A1 COXFA4L2 CP CPA4 CPLX2 CPNE1 CPT1C CRB1 CRLF2 CTF1 CTSC CXCL5 CXXC4 CYP1B1 CYP4X1 CYTIP DAW1 DCN DDIT4L DEFB1 DEPTOR DIO2 DISC1 DKK1 DLC1 DNAH5 DOCK11 DPP4 DPYD EBF1 ECE1 EDIL3 EDN1 EDNRB EFEMP1 EFNA1 EFNB3 EHD2 EID2B ELAPOR1 ENPP2 EOMES EPGN EPHA3 EPSTI1 EREG ESM1 ESR1 F13A1 FAM241A FBN1 FGG FGL2 FJX1 FRMD6 FSTL1 FSTL4 FUOM GARIN5A GAS7 GBP2 GEM GJC2 GLI2 GLI3 GLRX GNG11 GPM6B GPR22 GPSM3 HAL HILPDA HOGA1 HOPX HOXC4 HPGD HRCT1 HS3ST1 HS3ST6 HSD17B8 HTR1D HVCN1 ID1 IGFBP1 IGFBP3 IGFBP4 IL17RE IL6 INHA INSL4 ISM2 ITGA10 ITGB8 ITGBL1 JPH2 KANK2 KCNG2 KCNJ8 KCNK2 KCNK3 KCNMB4 KIAA0040 KIAA0825 KITLG KLHL4 KRT83 LAMB1 LAT2 LBH LDHD LGI1 LMO7 LOXL2 LOXL3 LPAR6 LSR LUM LURAP1L LXN MACC1 MALL MAML2 MAN2C1 MAP2K6 MATN3 MB21D2 MBLAC1 MELTF MEST METTL27 MIMS2 MROH8 MT3 MTMR11 MUC1 MUC5B MXD3 MXRA8 MYH15 MYPN NAALADL2 NALCN NCALD NCAM2 NCEH1 NCKAP5 NCMAP NDNF NDRG1 NEGR1 NEK10 NET1 NFATC2 NFE2 NHLRC4 NIPAL4 NNMT NOTCH3 NOX5 NOXA1 NPR3 NRP2 NTM NTN4 NTSR1 NXPH1 OBSCN OLFML2A OPN3 OTOGL P2RX7 P4HA1 P4HA3 PAK3 PALMD PAPPA PBX1 PCDH9 PDCD1LG2 PDK1 PGGHG PKP2 PLAC8 PLAT PLAU PLD1 PLEKHB1 PLPP3 PNMA1 PNMA2 POFUT4 PPL PPP1R3E PPP1R3G PRDM8 PRKAR2B PRSS23 PRTG PTGER4 PTGES PTGS2 PTN PTX3 RAB26 RAPGEF3 RASL11A RBFOX3 RBMS2 RENBP RGCC RHOBTB3 RIN2 RINL RNASEH2C RPGR RPH3A RPL3L RTL10 RTN1 S100A3 S100A4 S100A9 SCN3A SEMA3C SEMA3E SEMA3F SEMA5A SERPINB2 SERPINB9 SERPINE2 SH2D6 SHC3 SHH SLAMF9 SLC11A1 SLC19A3 SLC23A2 SLC33A2 SLC37A4 SLC39A10 SLC8A1 SMARCA1 SNAI2 SNCB SNCG SNED1 SPATA31H1 SPRY3 SPTLC3 SRPX SSBP2 ST8SIA2 ST8SIA4 STC1 STON1 SUCNR1 SULF2 SVEP1 SYNPO2 TAFA5 TAS1R3 TC2N TCIM TCN1 TFPI TGFBR3 TGM1 TGM2 THSD4 TLE6 TMCO6 TMEM158 TMEM216 TMEM233 TMSB15B TMSB4X TMX4 TNFRSF11B TNFRSF12A TNS2 TNS3 TRDMT1 TREM1 TRIM67 TRPC6 TTC32 TUBAL3 UBA7 UPK1A UPK3B VASN VIPR2 VIT VMAC VWA5A WFDC3 ZBED11 ZBED8 ZBTB12 ZBTB26 ZNF385B ZNF467

Column: 12885_2024_12392_MOESM2_ESM.xlsx-Upregulated-id; 12885_2024_12392_MOESM2_ESM.xlsx-Upregulated-GeneName
Genes (89): ABHD8 AKNA AMH AOC2 AOC3 ARRDC4 ATF3 BHLHE41 BMAL1 BSN CAPN14 CDKN1A CELSR3 CHAC1 CHRM4 CISH CNTFR DDIT3 DNAJB2 ERN1 ESPNL FADS2 FBLL1 FOXD1 GADD45A GRID1 HMGCR HMGCS1 HMOX1 HSPA1A HSPA1B IDI1 IFITM10 INAFM1 INSIG1 KCND1 KDM6B KIF1A KLK3 LDLR LIPG LONRF3 MME MNT MPZL3 MROH6 MSMO1 MVD MXD1 NEXMIF NIM1K NLGN3 NYAP1 OASL PCYT2 PER1 PMAIP1 PPP1R15A PRDM16 PRR15 PRUNE2 PSG9 QRICH2 RASGRP1 RELT SCD SESN2 SLC43A2 SPON2 SQLE STEAP2 SULF1 TMEM79 TMEM86B TP53INP2 TRIB3 TRIM36 TSC22D3 ULBP1 UNC13D VWA5B2 WNT9A ZBTB40 ZDHHC11 ZNF292 ZNF320 ZNF443 ZNF473 ZNF654

Column: 12885_2024_12392_MOESM2_ESM.xlsx-Downregulated-id; 12885_2024_12392_MOESM2_ESM.xlsx-Downregulated-GeneName
Genes (221): ABCG2 ADAM19 ADAMTSL4 ADGRG3 ALDH1A1 ALDH3A1 ALOX15 ANK3 ANKRD36 ANKRD36C ANXA1 ANXA10 ANXA3 ARHGAP18 ARL4D ARRB1 AURKB BATF2 BMP5 BNC2 C10orf90 CA2 CABP4 CACNG8 CALB2 CARD6 CAVIN2 CCDC61 CCDC9B CCNA2 CD14 CD226 CDA CDCA3 CDCA7 CDH10 CFHR3 CGNL1 CMTM3 COL1A1 CPA4 CPLX2 CRLF2 CXXC4 CXXC5 CYP1B1 CYSRT1 DAW1 DDIT4L DEPTOR DISC1 DKK1 DLC1 DLGAP1 DLGAP5 DNMT3B DOCK8 DPYD E2F2 E2F8 EDN1 EDNRB EFEMP1 ELOVL2 EPGN EREG ESCO2 ESM1 F13A1 F2RL1 FBXL2 FGL2 FMN2 FRMD6 FSTL1 GALNT12 GAP43 GLI3 GLIPR1 GPLD1 GPR22 GTSE1 GVQW3 HAL HJURP HKDC1 HOXC4 HPDL HRCT1 HS3ST1 HS3ST6 HTR1D HVCN1 ID1 IGFBP1 IGFBP5 IGFL2 ITGAX ITGB8 KCNJ8 KCNK2 KIAA0040 KIF15 KIF20A KLHL4 KLLN KRT15 KRT83 LGI1 LOXL3 LPAR6 LRRC34 LUM LXN MACC1 MAGEF1 MALL MAML2 MAP7D2 MATN3 MEST MIMS2 MNS1 MTMR11 MXD3 MXRA8 NCMAP NDRG4 NEIL3 NEK2 NES NET1 NEURL1B NFE2L3 NGF NIPAL4 NNMT NRP2 NTSR1 NUDT6 NUF2 NXPH1 OLFML2A OTOGL P4HA3 PAPPA PAQR5 PBX1 PHEX PIF1 PKP2 PLAT PLAU PLEK2 PNMA2 PPL PRDM13 PRORP PRSS23 PSD4 PSRC1 PTGER4 PTGES PTGS1 PTX3 RAB26 RAB27B RAC2 RAD51AP1 RAPGEF5 RARB RASSF2 RBMS3 RFXAP RTL10 RTN1 S100A9 SALL2 SCN3A SEMA3C SEMA3E SEMA5A SERPINB2 SERPINE2 SH3TC2 SHH SNAI2 SNCG SPC24 SPC25 SPTLC3 SRPX ST8SIA2 ST8SIA4 STARD13 STAT4 SUCNR1 SYNPO2 SYTL3 TC2N TCIM TFPI TGM1 THBS1 THSD4 TIPE1 TMCC2 TMEM233 TMOD1 TNFAIP2 TNS3 TOP2A TREM1 TRIM6 TTC32 UPK1A VAMP1 VIT WNT5A XRCC2 ZBED8
